Paper: PMC11751027
Source: Rummagene, which extracts columns of genes from supplementary tables. Genes are given as human symbols even where the study used another organism, and not in the table's order.

Column: 42003_2024_7443_MOESM4_ESM.xlsx-Data_Fig_3A-Gene
Genes (1255): PIM3 CEACAM3 FKBP10 ADGRE2 SPRED1 GEM RABEPK MTCL2 FLRT2 PELI2 ETV7 CLSTN3 CTTNBP2 SAMD9 ISG20 ADGRG3 GPR35 DIXDC1 PLLP NLRP12 PRAG1 SH3RF3 DRAM1 CACNA1F TEX14 CD300E TNFRSF14 P2RY6 SLC16A8 RALA FCHSD2 CDKN1C RHOB NRG2 AZIN2 CSKMT JAML SLC46A3 ENOX2 BANK1 RAB44 CERK ACSM5 PRTFDC1 BMP2K IKZF3 ANPEP SMAD1 EPB41L2 EBI3 SEMA3C ANTXR2 GRHL1 SUCNR1 EGR3 ALDH3A2 KCNK13 NTRK2 ADGRG1 TREML1 DEFB1 MYO1E SRGAP1 RUNX3 HS3ST4 HDAC10 IL15 SPACA6 DIAPH1 OAS1 SLC2A13 CXCL3 ABCC1 ANAPC7 APOBR FSTL1 IGF1 UGGT2 CHST12 GDF15 PFKP LYZ RARRES2 OSMR FAM124A SORBS3 PACSIN2 ARRDC3 LILRA5 AGK IL18 CCN2 WNT5A ITGAX SLC8B1 FYN NCKAP5 RHOU ZNF697 SSH1 P3H2 ELOVL6 SHPK EMP1 PRAM1 TBC1D2 SNAPC1 PLBD1 CNFN TMCC3 SGPP1 HDHD2 TDRP ARHGEF40 TMEM38A SLC12A9 PRDX5 P2RY2 HIVEP1 LRRFIP1 PRLR ESYT2 P2RY13 SASH1 SPP1 NR4A3 SRC KCTD14 GARNL3 HNRNPLL FOXP1 HPGDS AMOTL1 NAV1 CDC42EP3 PID1 UST ZC3HAV1 RXRA LRRC27 EGR1 GNAI1 SNX22 WDR91 RGS9 TMEM273 LTA4H INTS3 GPATCH1 ALDH2 SLC24A3 FKBP8 OTUD1 RASGEF1C ADAM19 PAK1 BLNK TPCN2 PLPP1 MYO1G MAP3K12 TESPA1 RIPOR2 SLC35E4 CALCR NUAK1 KCTD16 NEURL3 DLEU7 ERBB3 PLAUR MEFV MS4A14 ELAVL4 ABAT CASS4 CRISPLD2 RILPL1 CCL2 ATP2C1 CD276 AKAP6 NFATC2 CEP290 HAMP ZSCAN26 SNX7 TMEM71 CPD GRK4 PDE3B POLA1 GJB2 MAOA S100A9 S100P DNMT3A SGMS2 MMP1 IFFO1 HIPK2 MS4A4A LMTK1 CCL18 LDHA SLC1A3 ZNF496 POLE4 KLHL15 RAP1B CFAP92 CDH20 CIT TAF1D MTR FMNL2 RABGGTB SH3PXD2B TTBK2 VASH1 UPP1 IL23A RAB3IP TNFRSF12A ZSCAN25 PHLDA2 TLR3 PYGL BMPR1A FARP2 TRIB3 DCK TNFRSF8 SCIN BAIAP2L2 RAB3IL1 RADX KLF7 ZFAND4 CD82 MCEMP1 EDA TTC13 FRRS1 GRB10 USP31 DAGLB SORT1 SIDT2 LRP12 CCNH CRY1 P2RY8 TONSL ATP2B4 STRBP LY75 TAF4B CXCL8 PES1 AUTS2 RNF122 IGF2R SERPINF1 NEK10 PER3 SOAT2 WDR75 TEX29 SLCO2B1 N4BP1 PLA2G2F MMS22L SNTB1 TIPE3 KLF2 MTO1 CCDC149 CD300C SUSD3 IFT54 TSPYL4 NRG1 ZMAT1 SLC22A4 PRIMPOL FPR3 NRAP SPNS3 PILRA HDAC9 SCMH1 CD79B GALNT3 GAB3 KCND1 LHFPL1 NT5C3B TNIP2 ADORA3 CDC14B POT1 PLOD2 KIRREL1 DPYD CACNA1D TGM2 PPARG PIGA PLA2G4A PAM HEG1 TREM1 ATAD5 KCNQ3 ARHGAP21 G0S2 FRMD3 CDKN2D CDC42BPA YBX3 ATXN1 ARHGEF6 TGFB2 DUSP3 STS AP1S1 SORL1 IER5 CSRNP2 ZNF524 A4GALT SFXN5 EMILIN1 SPNS2 CDADC1 MOB3B CIART PABPC5 GNG7 TCF7L2 ENPP2 HEATR9 EAF1 ZNF177 CD8A FHIT TTC7A OXER1 METRNL TAMALIN TPD52 BBS5 MYO7A ANKZF1 MUS81 CHCHD7 STARD8 ENPEP HSPA4L SESTD1 DDX11 CDKN3 NUPR2 EFNB2 PHF6 IL37 ZC3H12B FAT2 CHRNA7 PDCD4 SETD7 SMPD3 FAM110B TMEM269 GBE1 INPP5A SLC5A10 JAG1 SALL1 CHIC1 FRMD4B ROR1 USP35 ADA MID2 HES6 RETN FBXW11 TMEM231 CPPED1 SLC2A6 PTER ARHGAP42 ATP10A TLE1 ST6GALNAC3 PLCB2 CCDC7 L1TD1 ITFG2 OLFML3 OXCT1 ATP23 RCC1 SRGAP3 ITGA5 IL6 HBA1 BCL11A CD1C IL1B BRD9 HSH2D JAM3 TMEM176B DOCK1 SRXN1 INSR CHI3L1 SHANK2 MICU3 LILRA1 ST6GAL1 LRIG3 HMGN3 TNIP1 CHIT1 GAS2L3 SEL1L3 KCNMA1 RELL1 PTGER4 ERMAP SPATA1 NIBAN2 CMYA5 LDLRAD3 ABCA6 PTPRM RASSF8 RARRES1 ARHGAP10 CARD11 CXADR ABCC4 ZEB1 MAN1C1 KLHL5 BHLHE41 IL27RA MYO6 NINJ2 TNIK MS4A7 SLC44A2 GSG1 MBOAT1 PADI4 SLC9A7 FRY ARHGEF33 KCNQ5 OAZ1 SLC1A5 SLC25A32 CLMN S100A4 TRAIP IRAG2 SCML4 CNDP2 CAVIN1 PLD1 ELK1 SLC9A9 DYSF P4HA1 ZDHHC14 RASAL2 STARD13 AGAP3 KIAA0513 DNAJB4 ABTB3 TMIGD3 MFGE8 BZW2 ADAM8 P3H4 PDLIM2 FAM171B FUOM HSD11B1 NAALADL1 SLC30A4 PLEKHG1 COL5A1 TUBA1A PARVB SNX29 LPCAT2 PLA2G2D CES2 MEPE NAV3 ITM2C SDC3 STEAP4 CACNB4 AMOT RGS1 DES VWF ACTN4 PCSK4 TFPI2 SPDYA DCBLD2 TMEM144 CCL8 ADAM28 SNX20 MAPRE2 MAP2 CPB2 TAL1 SLC35D4 SPHK1 SSPN TMOD1 TMEM62 SNX10 TCEAL1 JAZF1 HYCC1 PMEPA1 CHN2 SLCO3A1 RASGRP2 ADAMTSL2 TANC1 TNFAIP6 SEMA5A ADGRB3 AHR SEC22C OTULINL IQSEC1 CUX2 WLS DDT S100PBP DOCK9 TUBB6 SLC12A6 CELSR1 CXCR5 PPFIA4 FGD4 WTAP APOBEC3B BLTP3A TNFRSF10A PLPP2 CCR2 ARMC9 ANXA2 ARAP2 GIPC1 PTGES GADD45A TKT PLXDC2 TRPS1 TRPV4 ASTN2 HS3ST1 FN3KRP CERKL BIVM CMTR2 TSKS LRRC8C TAGLN2 RFC3 CCSER1 ADGRE1 PAPPA SYT6 TRMT61A KCNK5 RTKN2 CDKN1A SH3RF1 GSDME GABRG3 SDK1 STAMBPL1 STX6 FAM149A FAM114A1 LIMA1 NEDD4 MN1 EAF2 FN1 RPS6KL1 FBXO10 ADCY6 MFSD6 ZBTB16 TMEM176A CENPF MMD ALDOC STUM MXD4 XYLT1 PPP2R2B VEGFA MT1X B3GALNT2 CDK14 INKA1 RAPGEF2 CRLF2 ATP2A3 RND3 TIMP1 SDC2 PTGIR BNIP3 PEAK1 MCTP1 PMP22 ARHGAP20 NFE2 C1QA MAPK6 AKR7A2 ACAP3 HMGA2 MEF2C ZNF91 SLC16A1 ZNF280C PRKN RAC2 SMAD3 FFAR2 MYOF SHTN1 FRMD4A PKD2 RERE ZEB2 HIC1 PGBD5 CHKA CD300LB ADM CABP4 TGFBI THBD AXL SESN3 HHAT SOD2 METAP1D IL1RN TSPAN4 B3GNT5 POPDC3 LRCH1 AZU1 ZSCAN18 LDLRAD4 PALD1 CFD IPCEF1 B4GALT5 SERPINB10 FANCE CHRNA1 STOM C1QC AHRR CD38 SMIM18 TRAF3IP2 IGF1R H2AC20 PDLIM7 KCNA3 CEP78 NOSTRIN OPN3 CC2D2B CCK INPP5E LOXL3 SCML1 ZNF292 FSCN1 CSTA SNX5 THBS1 ARHGAP22 RASGRP3 DNM3 MAPK8IP1 ABHD17B IL1R2 PLP2 LYVE1 TMEM67 EHD1 CD40 CPVL BCAR3 WDR90 GPR141 NFATC1 CHSY1 TIE1 PTX3 S100A6 ENPP1 LDAH DNAH17 G6PD PLK2 SIPA1L2 ZNF507 ARHGAP25 DUSP18 LRATD1 MIGA2 AMPD3 ING1 CCDC88C KLF8 LRRC25 TBC1D10C PAQR3 PIK3R6 SLC38A1 DMXL2 ADORA2A LPIN2 SLC2A10 PLEKHA5 CLEC2B CNRIP1 MS4A1 ITGB5 SLC2A5 LOXHD1 ESRRG CYSLTR2 GAS6 MANEA SLC29A1 CXXC5 SYNE3 ETV5 RGS10 RNASE1 CDYL2 MAML3 RTL5 SORBS1 IGF2BP2 TM4SF19 STXBP6 PANK1 POLB FGFR1 RCAN3 HCK PDGFB PLBD2 CD163L1 TOMM34 NAPEPLD PLD5 PDLIM1 RUBCNL TJP1 RARA KCNN2 NOXA1 PTK2 ANKRD28 MORC4 SLC25A4 MS4A13 TNS1 DAPK1 ANO2 ADGRG5 TNRC6C MRC2 KIF16B TNFSF14 CD33 CCDC69 PLCB1 MFSD1 DOCK5 TMTC2 RIN1 PLEKHH1 VIM C3 SMIM35 GPR31 H1-3 BEND5 ARHGEF12 H2AC6 C1QB APPL2 DNAJC10 SLC13A3 ADRB2 ST8SIA4 SFMBT2 FMNL3 S100A8 CYTH1 MTCL1 PODXL SNAI1 SCARF1 PCOLCE2 ACVR2A LIMS1 SLC25A29 H1-5 GPRC5B HPS3 TMC8 ABCA3 KBTBD12 MERTK ZNF236 OPRL1 KCNJ15 CPOX SEMA5B OSGIN1 STEAP1 ACKR3 EREG TREML2 CAMP CLDN1 GPR34 CXCL14 RTN4RL1 HES4 SELL MLH3 GABRA3 FCER2 RALGPS1 HTR7 SUPT3H MSR1 USP46 SLC7A2 ZFHX3 CSF3R SPTB FOSL1 TRPC3 FCHO1 GASK1B MYC TKTL1 S1PR4 NSUN7 CCL5 CNIH4 LRRIQ3 TFPI SLC15A2 TPTE2 SOCS6 MTMR3 SYN1 LIMCH1 P2RY12 SETBP1 LRRC4C MTUS1 RRAS FAM13A PDPN DEPTOR PPA1 CSF1 CD93 LPAR6 ITGB2 NGFR SERPINB1 TBL1X HSPB1 SMAP2 SAV1 ABTB2 ITGB7 SMARCA1 ATM PLEC MAP2K6 GABRE ALDH1A1 PTGS1 HELLS PLAG1 PLEKHF1 SPRY2 CKAP2 TSEN2 DNAJB1 IMMP2L KLRG1 CTH CNOT6L CRYBG3 DGKH CLDND2 PLEKHH2 PAN2 TIFAB EVL C1QTNF3 ZNF10 ABCB4 CTSL CRIM1 ETFDH VCL OLFM1 MCF2L2 IL1RAP PKDCC ZNF79 PDE8A ARL2BP CENPP SOX8 TTLL3 CAPG NXN JUP LAMC1 STAP1 MAN1A1 TNFSF10 ATF7IP2 SLC39A1 LARP1B F3 TINAGL1 FBXL13 PLAAT2 TUBA4A FOXN3 BCO2 CHD7 TMEM150B INSIG1 GUCY1A1 NFIB TBC1D16 HTRA1 AMT PIK3IP1 PLXNA2 GALNT18 ALCAM INTU DGAT2 ST3GAL6 TLR7 HTRA2 NCAM1 SHROOM4 PGM5 DENND2B TNFRSF11A IQGAP1 SEMA7A SLFN12L RECK RTTN STAB1 ZNF446 ZNF804A FER SLC35F2 EPN2 LMNA HSPA1A C5AR2 KCNH3 ZBTB4 TAF15 HLTF KBTBD8 ERRFI1 MED12L TMEM114 AK4 PILRB PADI2 NAALAD2 NR4A2 EFEMP2 MSRA PPP3R1 PDE4D STIMATE EIF4E3 LRRC1 SLC16A10 DNAJA4 SCRN2 IL1R1 HABP4 ARMC12 ZFP36L2 IL21R TIAM1 ELF4 CNKSR3 IFI30 ARRDC2 MCF2L TRIM41 ZC2HC1A NSMF HSPH1 TNF ST7 BLVRA H3C15 MINDY3 THRA ASRGL1 TLN2 DST LGALS3 ZNF532 HSPD1 ZNF367 RHEX CD109 AGBL3 PSTPIP1 FH TES PRKCH GRK6 NDRG1 GLRB CFP NOD2 NHSL1 GNG11 PLCG2 TMPRSS4 AGPAT4 LFNG LPAR5 SGCB ZDHHC21 SPARCL1 TWSG1 CD80 VCAN H2AC7 ABHD17C WDR89 CCL3 MARCO DARS2 PRKACB ACSF2 LRP6 BRINP2 FOXO1 RASSF4 ARL4C ECE1 SCAI PCED1B KMO GRK3 SERPINB2 ABHD18 CSGALNACT1 HK3 ISCA1 BLTP1 USP9Y JARID2 ANKS1A CLCN4 HES1 PARM1 AHNAK PFAS FGD2 GK5 TP53I13 SEMA4C FCAR LETM2 ACVR1B ADD3 CD44 GPR183 PLA2R1 RTN1 LACC1 ANK2 AP1G1 TXN TMT1B ACTN1 SUSD4 LSP1 RALGDS SIGLEC16 SEPTIN10 GFOD1 AMDHD1 ASTN1 HAL IL7R MOB3A S100A10 PLVAP PAK3 ZNF395 SIGLEC11 CYFIP2 EGFL7 TCF7L1 CYP3A5 MLXIPL MDFIC EML6 APOBEC3A TWIST2 NRARP PFDN4 PLPP3 HPCAL1 DCBLD1 NWD2 BIN1 PTPRO ICAM3 TIMM9 DUSP10 ACTR3B PECAM1 ARHGAP5 COL6A1 PTGER2 FLNA RND1 FGR N4BP2L1 CALCRL VEPH1 SMYD4 SLC35F6 TOX MMP25 CH25H FCGR2B POPDC1 NEIL1 PSTPIP2 ATN1 SMPDL3A RNASE4 MTSS2 PFKFB2 TP63 LAPTM4B TSPAN7 CALB2 CHST15 MNMIP1 USP44 KIAA0586 SLCO4A1 SLC2A8 BAG3 ABCC5 PPM1H JUN CORO2A NMT2 PCGF5 ZNF776 ADAMDEC1 RPIA LTC4S RGL1 KAT2A TOP1MT FNBP1L SYNJ2 ACOD1 SLC7A11 IKZF2 INPP5F BCL3 BACE2 PABPC4 FLVCR2 PRRG4 AREG ZDHHC9 EML1 NOTCH2 HAVCR2 SYNDIG1 DHRS3 CENPK ZNF197 TLR1 USHBP1 TRAF1 ROR2 PIK3R5 ARL6IP5 UNC13D MEGF9 CD300H PNPLA7 GPRIN3 S100A2 GPAT3 PARP11

Column: 42003_2024_7443_MOESM4_ESM.xlsx-Data_Fig_5D-Unnamed_0
Genes (25): PPARD ZMIZ1 EP300 POLR2A FOSL2 JUND BACH1 ELF2 FOXO1 FOSB FOS RUNX3 ATF3 BCLAF1 IRF8 IRF1 HIVEP1 AHR NR3C1 RB1 BRCA1 STAT1 ZBTB7A BHLHE40 IRF7

Column: 42003_2024_7443_MOESM4_ESM.xlsx-Data_Fig_6D-6F-Figure_6D_and_6E
Genes (5): C2 C5 C4A C6 C3

Column: 42003_2024_7443_MOESM6_ESM.xlsx-Sheet1-gene_-_1000bp
Genes (38): RAD51B FBXL6 UBE2G1 ING5 DGCR8 LYN RASSF5 SETDB2 CHD3 FSTL5 TAOK3 PPP6R2 KMT2B GFOD1 WRAP53 MSH5 CUL5 GAS7 CSNK1G1 SEC16A SBF1 ATP6V0A1 AKAP13 LSM10 CCNK NISCH CSF2RB MAD1L1 ALKBH7 ABR WDR46 PRDM4 ANP32B NAA15 ARID5B TCERG1 ASTN2 PTPN12
